Paper: PMC4261974
Source: Rummagene, which extracts columns of genes from supplementary tables. Genes are given as human symbols even where the study used another organism, and not in the table's order.

Column: pr5006982.nxml--gene_names
Caption: Of the identified BONLAC proteins, 7**1**  Proteins with Changed SILAC Ratios upon BDNF Treatment Identified from the BONLAC AnalysisRegulation of TranscriptionATF3BCL10BHLHE40BTG2CBX4EGR1EGR2FOSFOSBFOSL1FOSL2HES1HEXIM1HEY1ID2ID4JUNJUNBKLF10NR4A1PNRC1SERTAD1SOX9TRIB1ZCCHC12ZNF217Cell SignalingCTGFDUSP1GADD45BRHOBRND3ZFP36CYR61FBXO5PPP1R10SPRY4Cell Proliferation/ApoptosisADAMTS1CDC25BCDKN1ATOB1TOB2MCL1PMAIP1TNFSF9ARCSLFN11TUFT1MetabolismDNAJB1HSPA1A; HSPA1BIDI1MIDNPCF11RBM12B
Genes (52): TOB2 ZCCHC12 FBXO5 FOSB ZFP36 CCN1 SLFN11 ID4 IDI1 TRIB1 JUN HEXIM1 CBX4 SERTAD1 DUSP1 CDKN1A JUNB TNFSF9 TOB1 BHLHE40 PMAIP1 DNAJB1 PNRC1 CDC25B GADD45B ARC TUFT1 EGR1 RND3 ZNF217 FOSL1 RHOB PCF11 MCL1 NR4A1 HES1 FOS FOSL2 ID2 BTG2 PPP1R10 CCN2 KLF10 ATF3 SPRY4 HEY1 EGR2 RBM12B MIDN ADAMTS1 SOX9 BCL10
